Paper: PMC12524246
Gene lists read by software from the paper's tables and supplementary files (Rummagene). Names were converted to human gene symbols, whatever the organism studied; row order is not kept.

Column: animals-15-02811.nxml-Table_2-Gene
Genes (9): APOBEC2, ST3GAL5, POSTN, ASPG, DNAAF9, CORO1C, DOCK2, TNS1, CHSY1
